Paper: PMC9649380
Source: Rummagene, which extracts columns of genes from supplementary tables. Genes are given as human symbols even where the study used another organism, and not in the table's order.

Column: main.nxml--Gene_name
Caption: using BlasTaqTM 2X qPCR Master Mix (Bio-Rad, Thermo scientific). The primers are listed in **Table 1**  Real-time PCR primers used in this experimentRUNX2OSXCYR61CTGFCDH2GAPDH
Genes (5): CCN1 CCN2 CDH2 GAPDH RUNX2
